Paper: PMC13550619
Gene lists read by software from the paper's tables and supplementary files (Rummagene). Names were converted to human gene symbols, whatever the organism studied; row order is not kept.

Column: 41698_2026_1438_MOESM2_ESM.xls-Data_S5-Data_S5_Association_of_the_high-_and_low-risk_groups_with_mutated_genes_using_odds_ratios_with_95_confidence_intervals
Genes (35): ABCA13, AHNAK2, APC, CSMD1, CSMD2, CSMD3, DNAH11, DNAH5, DST, FAT3, FAT4, FBXW7, FLG, FLRT2, FUT9, HMCN1, KRAS, LRP1B, LRP2, MUC16, MUC4, MUC5B, NEB, OBSCN, PCLO, PIK3CA, RYR1, RYR2, RYR3, SOX11, SYNE1, TP53, TTN, USH2A, ZFHX4
